Paper: PMC8541937
Source: Rummagene, which extracts columns of genes from supplementary tables. Genes are given as human symbols even where the study used another organism, and not in the table's order.

Column: 10637_2021_Article_1137.nxml--Gene_abbreviation
Caption: which were identified by COMPARE analysis, were applied to Pearson´s rank correlation tests. Table **2**  Correlation of constitutive mRNA expression of genes identified by COMPARE analyses with log10 IC50 values of triptolide for 60 NCI tumor cell lines aEMG1NHP2RPE65B4GALT6PPIP5K2ARCTMEM5SRRTHSPH1RUVBL1UMPSPIP4K2ARCVRNRPL24PIK3R4GAS2RPL17NPM3TIMM8ATTLL4ARHGEF4PTPRBCHST3MAP1BPTPRRGFAPDPYSL3SHBNDPSLC38A3ITGB4PKMECE1ACTBMAP3K4L05624ARSFANXA2P1
Genes (36): PIK3R4, RPE65, GFAP, MAP3K4, TTLL4, RPL17, ITGB4, RUVBL1, ARC, ARSF, PTPRB, ACTB, GAS2, NDP, EMG1, SLC38A3, RCVRN, RPL24, PPIP5K2, UMPS, TIMM8A, MAP1B, SHB, ECE1, RXYLT1, PIP4K2A, CHST3, HSPH1, SRRT, DPYSL3, PKM, NPM3, PTPRR, B4GALT6, NHP2, ARHGEF4
